Gene lists read by software from the paper's tables and supplementary files (Rummagene). Names were converted to human gene symbols, whatever the organism studied; row order is not kept.

Genes (232): AANAT, ACSL1, ACTG2, ADA, ADAM18, ADAMTS7, AKT2, ALDH8A1, ALG3, AMPD3, ANAPC2, ANGPTL2, ANKEF1, ANKRD29, ANKRD55, AP5B1, APRT, ARHGEF5, ARL4A, ARMC5, ARMC6, ARRDC1, ART4, B3GNT3, BGLAP, BRINP1, C1R, CA12, CALR, CAT, CCAR1, CCDC134, CCDC28B, CCL19, CCNE2, CDK5R1, CITED2, CLDN1, CLEC5A, CLIC1, CNKSR1, COL4A3, COL6A5, CPN2, CRB2, CSRP1, CYP24A1, DAPK2, DES, DIRAS3, DNLZ, DPYSL3, DSTN, DYNC2I2, EFEMP2, EGFL7, EGLN2, EIF1AD, EMILIN2, ENHO, EYA4, FAM110D, FAM25A, FARP2, FASTKD4, FBXO24, FDPS, FGF18, FKBP11, FLNA, FOLR3, FREM2, GADD45G, GAL3ST2, GAS2L1, GGT5, GLRB, GNG13, GPIHBP1, GRID2IP, GSDMD, GUCA2A, HCST, HDHD3, HES6, HIPK2, HMCN2, HMGN5, HOXA2, HOXB2, HOXB5, HOXC4, HRK, HSD11B2, IDH2, IFI35, IFT27, IFT43, IGFBP3, INHBB, INTS10, IRS2, IRX1, IRX5, ITIH3, JSRP1, KLHDC8B, KMO, LAMP5, LMNA, LRATD1, LRIG1, LSMEM2, LSP1, MAFA, MAGED1, MANF, MAP1B, MAP3K15, MAP3K21, MAP9, MAPK15, MARCO, MARVELD1, MATK, MC1R, MEGF10, MEIS1, MNMIP1, MOGS, MPV17L2, MTCL1, MYBPC2, MYL9, NBDY, NCLN, NGB, NOM1, NOP56, NPHS2, NRARP, NRGN, NUDT14, P2RX1, PARD6A, PAX2, PCNX3, PDRG1, PHEX, PITX1, PLCXD3, PLPP7, PNCK, PON3, PPDPFL, PPP1R14A, PRKAG3, PROB1, PTH1R, PYGB, PYM1, RAB15, RAPGEF4, RBFOX3, RCN3, REC114, RHOD, RNF144A, RNF152, ROS1, RRAD, S100A14, S100A16, S100B, SACK1D, SASH1, SATB1, SCRG1, SDR9C7, SEC14L5, SEC62, SERTAD1, SHF, SIPA1, SLC16A5, SLC27A4, SLC38A3, SLC7A10, SLX9, SMARCB1, SMOC1, SMPD2, SOBP, SOST, SPEM1, SPMIP11, SPNS3, SRPX2, STAB1, STAC2, STAP2, STC2, SVOPL, SYNJ2, TARM1, TBL3, THBS2, TIMP1, TIPE3, TMEM120A, TMEM250, TMPRSS9, TONSL, TP53INP1, TP53RK, TPM2, TPPP, TPPP3, TRIM31, TRPM2, TSPAN4, TSPAN9, TUBA1A, TUBB2A, TUT1, TXNDC17, UPF2, VIPR2, WASF3, ZBTB48, ZNF385B, ZNF385D
Column: 42003_2023_4523_MOESM3_ESM.xlsx-D10-Unnamed_78
Caption: Across all 250 adipose tissue samples, a total of **1**  Supplementary Data 1-45

Genes (20): ADAMTS4, CHODL, CXCL14, FOXD1, KCNA6, KLF5, KRT80, LIPC, PERP, PIK3IP1, POU6F2, PPL, SFRP4, SHOX2, SLC4A11, SP5, TBX15, TMEM61, TMEM63C, TRIB1
Column: 42003_2023_4523_MOESM3_ESM.xlsx-D10-Unnamed_81
Caption: Across all 250 adipose tissue samples, a total of **1**  Supplementary Data 1-45

Genes (6): CRB2, HOXC10, HOXC11, LAMP5, TCF23, WT1
Column: 42003_2023_4523_MOESM3_ESM.xlsx-D10-Unnamed_84
Caption: Across all 250 adipose tissue samples, a total of **1**  Supplementary Data 1-45

Genes (211): ACR, ACSS3, ACVR2B, ACVRL1, ADAMDEC1, ADAMTS1, ADAMTS4, ADAMTS7, ADGRB1, ADGRG5, ADORA2A, ADRB3, ALX3, ARHGAP4, ATF1, ATF3, ATP12A, ATP2C2, ATP6V1B1, AUTS2, AZU1, B4GALNT1, BHLHE41, BLK, BMP5, BTG2, C4BPA, CA4, CAPN6, CATSPER2, CBFA2T3, CCDC146, CCNB1, CCR7, CD2, CD244, CD276, CD38, CD3E, CD3G, CD8B, CDH4, CHODL, CHORDC1, CHRNA1, CISH, CLDN10, CLEC1A, CLIC5, CNN2, CNTFR, COL13A1, CPXM2, CREM, CXCL8, DCST2, DLEC1, DLL1, DLX3, DNAH7, DNAJA1, DNASE1, DND1, DUSP1, DUSP5, EDIL3, EFEMP1, EFNA4, EGR2, EGR3, ELOVL7, ENTPD6, EPHA2, EVA1C, EXOC3L1, FAM162B, FBXO36, FGF11, FGR, FOS, GALNT6, GEMIN7, GJC2, GNGT2, GPAT3, GPER1, GRIK5, HAND2, HAS1, HAUS3, HES2, HOXC12, HSD11B1, HSPA8, HSPH1, HUNK, ICOSLG, ID1, ID3, IER2, IER5, IGFBP2, IL10, IL18RAP, IL27RA, INKA2, IQCN, IRF4, ITGA7, JUNB, KIF4A, KLF2, KPNA2, LAMP5, LAPTM5, LHX8, LPIN1, LRRC2, LRRN4, LRTM2, LTF, LY9, MAP6D1, MAPK13, MARCKSL1, MATCAP1, MEST, MMP11, MPEG1, MRI1, MYOM3, MYRF, NABP1, NCF2, NES, NGF, NKPD1, NKX3-1, NLRP5, NR1D1, NR4A1, NR4A3, NRROS, OLR1, OSM, OXSM, PDK3, PHF7, PKHD1L1, PLAUR, PLK3, PLPPR5, POU2F3, PSD4, PTCH2, PTGS2, RASL11A, RASL11B, RDM1, RGS1, RGS2, RINL, RNF122, RNF224, SAMHD1, SCG3, SEPTIN1, SERPINF2, SEZ6L2, SGK1, SIK1, SKAP2, SLAMF6, SLC35F1, SLC5A1, SLC7A8, SMAGP, SNAI1, SOX17, SP5, SPRED3, SS18L1, STAC2, TANGO6, TCAF2, TCERG1L, TCF21, TCIM, TGM2, THAP2, TMC8, TMEFF2, TMEM132C, TMEM74B, TMIE, TNNT3, TP53INP2, TRIM63, UBAP1L, UNC80, UPP1, UTP4, VIPR2, VSNL1, WT1, YDJC, ZACN, ZBTB14, ZC3H12C, ZNF469, ZNF839
Column: 42003_2023_4523_MOESM3_ESM.xlsx-D10-Unnamed_87
Caption: Across all 250 adipose tissue samples, a total of **1**  Supplementary Data 1-45

Genes (69): ABI3BP, ADAMTS19, ANGPT4, ANGPTL1, BARX1, CILP, CKM, CNTN1, CNTN4, COL12A1, COL1A2, COL8A1, CRYM, CXCL14, DCHS2, DKK2, EMX2, EN1, EYA1, FGF18, FNDC1, FST, GREB1, HHIP, HOXA10, HOXA11, HOXA9, HOXC10, HOXC11, HOXC8, HOXC9, HOXD3, HOXD8, HS3ST4, IRX1, IRX2, IRX3, KCNA6, LGALS3, LGR5, LIPC, MAB21L1, MLN, MMP27, MYH1, MYL1, MYL2, NUDT11, P2RY12, PCOLCE, PITX1, PRDM6, PROS1, PRRX1, PTGFR, RTN4RL1, S100A2, S100A4, S100A5, SCIN, SFRP4, SHOX2, SLC25A23, STEAP4, STXBP6, TPBG, TREM2, TTN, WNT2
Column: 42003_2023_4523_MOESM3_ESM.xlsx-D10-Unnamed_90
Caption: Across all 250 adipose tissue samples, a total of **1**  Supplementary Data 1-45

Genes (1775): A2ML1, ABCA4, ABCA7, ABCB11, ABCC11, ABCC12, ABCC2, ABCC6, ABCG5, ABTB2, ABTB3, ACACB, ACAD8, ACAN, ACBD6, ACER1, ACKR1, ACOXL, ACP5, ACP7, ACRBP, ACSBG1, ACSL1, ACSL6, ACSM3, ACSM4, ACTN3, ACTN4, ACVR2B, ADAMTS13, ADAMTS14, ADAMTS20, ADAMTS8, ADAMTSL1, ADAP1, ADAT3, ADCK1, ADCY8, ADD2, ADGRA2, ADGRB2, ADGRE2, ADGRF1, ADGRF4, ADGRL1, ADIPOQ, ADRB1, ADRB2, AEBP1, AFMID, AGAP2, AGER, AGRP, AGT, AGXT2, AK5, AK6, AK8, AKAP4, AKT2, ALDH1L2, ALDH3A1, ALDOC, ALK, ALOX5, AMDHD2, AMN, ANAPC2, ANGPTL7, ANGPTL8, ANKDD1B, ANKEF1, ANKRD29, ANKRD33, ANKRD53, ANKRD60, ANKRD63, ANKRD66, ANKS1B, ANKS3, ANO2, ANOS1, AP1M2, AP3B2, APCDD1L, APLNR, APRT, AQP1, AQP5, ARHGAP21, ARHGAP32, ARHGAP44, ARHGAP8, ARHGEF39, ARHGEF5, ARID3C, ARL10, ARL4A, ARL8A, ARMC12, ARMH4, ARNT2, ARR3, ARTN, ASIC1, ASIC2, ASPDH, ASPSCR1, ASTN1, ASTN2, ASXL3, ATOH1, ATP1A2, ATP1B4, ATP2A1, ATP2B2, ATP2B3, ATP2C2, ATP5ME, ATP6V1C2, ATP7B, ATRIP, ATXN2L, ATXN7L2, AVIL, AVP, AWAT2, AXDND1, B3GAT2, B3GNT3, B3GNT4, B3GNT7, B4GALNT2, B4GALNT3, B4GALNT4, B9D1, BACH2, BAIAP2L2, BAIAP3, BAK1, BARHL1, BARHL2, BATF, BATF2, BATF3, BBS7, BCAS4, BCL2L12, BCL7C, BCR, BEAN1, BEGAIN, BEND2, BEND3, BEST4, BEX5, BFSP1, BIN1, BLK, BLM, BMP8B, BOK, BRCA1, BRD2, BRD3OS, BRSK1, BSN, BSND, BTBD16, BTBD18, BTN1A1, BUD23, C1QL3, C1QTNF1, C1R, C21orf140, C6, CA14, CA8, CA9, CABP1, CABYR, CACNA1B, CACNA1D, CACNA1F, CACNA1I, CACNG7, CALB1, CALCR, CALHM1, CALHM3, CALML4, CAMK1G, CAMKV, CAMSAP3, CAMTA1, CAPN15, CAPN8, CAPS2, CARD11, CARMIL2, CARMIL3, CARS1, CASP14, CAST, CAT, CATSPER3, CATSPERD, CATSPERG, CBLN2, CBX2, CCDC102B, CCDC110, CCDC13, CCDC136, CCDC159, CCDC184, CCDC192, CCDC33, CCDC40, CCDC42, CCDC57, CCDC68, CCDC81, CCDC85B, CCIN, CCKBR, CCL26, CCN4, CCNB1, CCNB2, CCNJL, CCNO, CCR10, CCR7, CD300LB, CD37, CD70, CD79B, CD81, CDC25A, CDC25C, CDC26, CDC42EP5, CDCA5, CDCP1, CDH1, CDH17, CDH2, CDH23, CDH24, CDH4, CDHR2, CDHR4, CDK5R2, CDKL4, CDKN2C, CEACAM16, CEACAM19, CEBPA, CEBPB, CEBPE, CELA1, CELA3B, CELF3, CELSR2, CELSR3, CEMIP, CENPM, CENPT, CEP131, CEP295, CEP89, CERKL, CERS4, CES4A, CFAP161, CFAP251, CFAP57, CFAP74, CFAP77, CFAP92, CFAP97D2, CFD, CFL1, CFP, CHAF1B, CHAT, CHD5, CHDH, CHEK1, CHMP2A, CHRM1, CHRM5, CHRNA1, CHRNA2, CHRNA7, CHRNB2, CHST11, CIB1, CIB3, CIDEB, CIDEC, CLBA1, CLCA1, CLDN18, CLDN19, CLDN2, CLEC17A, CLEC3B, CLIC3, CLPSL2, CLSTN2, CLVS2, CMC1, CMC2, CNDP1, CNFN, CNGA2, CNGB1, CNKSR1, CNKSR2, CNMD, CNN1, CNNM1, CNNM3, CNPY2, CNPY3, CNTD1, CNTNAP2, CNTNAP4, CNTNAP5, COCH, COL13A1, COL17A1, COL20A1, COL23A1, COL4A3, COL4A4, COL4A6, COL7A1, COL9A1, COL9A2, COL9A3, COLQ, COMMD4, COMTD1, CORIN, CORO1A, CPE, CPLANE1, CPNE5, CPNE6, CRACDL, CRACR2A, CREB3L3, CRIP1, CRIP3, CRMP1, CROCC2, CRYBB1, CRYBB3, CSMD1, CSMD2, CSPG5, CSRP1, CSRP2, CST6, CTPS1, CTRC, CTXND1, CWC25, CWH43, CXCL9, CXCR3, CXXC4, CYB561, CYGB, CYP11B1, DBX1, DCDC1, DCST1, DDI1, DDIT4, DDX11, DDX25, DDX60, DEF6, DENND1C, DGAT2L6, DGCR8, DGKG, DGKQ, DHCR24, DIO2, DIRAS1, DLEC1, DLG3, DLGAP1, DLGAP2, DLGAP3, DLL3, DMAP1, DMKN, DMRT1, DMRT3, DMRTA2, DNAAF1, DNAH10, DNAH11, DNAH12, DNAH2, DNAH3, DNAH5, DNAH8, DNAH9, DNAJB2, DNAJC17, DNALI1, DNER, DNHD1, DNLZ, DNMT3B, DOK3, DPEP2, DPEP2NB, DPEP3, DPF1, DPF3, DPH1, DPPA4, DPYS, DPYSL3, DPYSL5, DRC1, DRC10, DRC4, DRP2, DSP, DSTN, DUOX1, DUOXA1, DUSP1, DUSP15, DVL1, DYNC2I2, E2F2, E2F7, E2F8, EARS2, EDAR, EFCAB12, EFCAB13, EFCAB6, EFEMP2, EFNA2, EFR3B, EGR1, EHBP1L1, EIF3D, EIF3J, EIF5A, ELANE, ELAPOR1, ELL3, ELOVL5, EMP1, ENC1, ENHO, ENO3, ENO4, ENPP3, ENPP6, ENTREP2, EOMES, EPB41L4B, EPHA1, EPHA10, EPHB1, EPHB3, EPHX4, EPM2A, EPN3, EPOP, EREG, ERF, ERMAP, ERN2, ESM1, ESPN, ESRP2, ESYT3, ETV2, ETV3L, ETV4, EVPL, EVX2, EXOC3L1, EXOC3L2, EXOSC4, EXOSC6, EXOSC7, EXTL1, EYA1, EYA2, F12, F2, F5, FA2H, FAAH, FABP3, FADS6, FAIM2, FAM110A, FAM110B, FAM124A, FAM131B, FAM133A, FAM167A, FAM167B, FAM181B, FAM184B, FAM187A, FAM229A, FAM43B, FAM78A, FAM78B, FAT2, FAT3, FAXDC2, FBN2, FBN3, FBXL15, FBXL22, FBXO15, FBXO36, FBXO41, FBXO43, FBXW10B, FBXW2, FCGBP, FCHO1, FCRL3, FCRL5, FCRLB, FER1L5, FER1L6, FEV, FEZ1, FEZF1, FGD2, FGF21, FGF23, FGF5, FGF8, FGFRL1, FHAD1, FHIT, FHL2, FIGLA, FJX1, FKBP11, FLG, FLNA, FLT3, FLYWCH1, FNDC7, FNDC9, FNTA, FOXE3, FOXF2, FOXG1, FOXJ1, FOXL1, FOXL2, FOXP3, FPGS, FREM2, FREM3, FRMPD1, FRMPD3, FSD1, FST, FSTL4, FUT1, FXYD6, FXYD7, FZD10, FZD5, GABRA4, GABRA6, GABRG2, GABRG3, GABRQ, GALNT14, GALNT17, GALNT9, GANAB, GAREM2, GARIN4, GARNL3, GATA3, GATA4, GBX2, GCGR, GCM2, GDAP1L1, GDF1, GDI1, GDPD2, GDPD5, GFAP, GFI1, GGT5, GHR, GIT1, GJD4, GLI3, GLIS1, GLP1R, GLS2, GLT1D1, GMFG, GNAL, GNG3, GNG8, GNRH2, GOLGA7B, GOSR1, GP1BA, GP5, GPA33, GPAT2, GPBAR1, GPR151, GPR157, GPR158, GPR161, GPR179, GPR19, GPR20, GPR26, GPR75, GPR82, GPRIN1, GPRIN3, GRAMD1B, GRAMD2A, GRAP2, GRB7, GREB1, GREB1L, GRHL2, GRIA1, GRIA2, GRID2IP, GRIK3, GRIK5, GRIN2A, GRIN2B, GRIN2C, GRIP1, GRM3, GRM7, GRP, GSDMD, GSG1, GSX2, GTF2H4, GUCA1A, GUCA1B, HAND1, HAPLN3, HAVCR1, HCN3, HDC, HDDC2, HDGFL1, HDHD3, HEATR9, HECW1, HELT, HENMT1, HES7, HEY2, HGS, HHIPL2, HIC1, HIGD1B, HK3, HKDC1, HMCN2, HMGB3, HNF1A, HNF1B, HOXB2, HOXB5, HOXB6, HOXC9, HPCAL4, HPSE, HPX, HS3ST2, HS6ST2, HSBP1L1, HSD11B1L, HSD17B1, HSH2D, HSPA1A, HTRA4, HYDIN, ICAM3, ICAM4, ICMT, IER5L, IFI35, IFI6, IFITM5, IFNLR1, IFT27, IGDCC3, IGF2BP3, IGFBP1, IGFBP2, IGFBP3, IGFBP4, IGFLR1, IGSF1, IGSF22, IGSF9, IGSF9B, IKBKE, IKZF1, IL12RB1, IL12RB2, IL1RAPL2, IL20RB, IL24, IL27, IL2RA, IL34, IL36R, IL3RA, INAFM1, INCENP, INHBA, INHBE, INPP5J, INSC, INSM2, INSRR, INSYN2A, INSYN2B, INTS10, INTS13, INTU, IPO11, IQANK1, IQSEC3, IRF2BPL, IRF6, IRS4, IRX6, ISG15, ISLR2, ISM2, ISOC2, ITGA10, ITGA2B, ITGAD, ITGAE, ITGAX, ITGB7, ITIH1, ITIH3, ITIH6, ITM2C, IVL, IVNS1ABP, JAKMIP1, JAML, JMJD6, JMJD7, JMJD8, JPH4, JSRP1, JUN, KASH5, KCNA4, KCNA5, KCNA6, KCNAB2, KCNAB3, KCNB1, KCNC3, KCND1, KCNH1, KCNH2, KCNH3, KCNH4, KCNH8, KCNIP2, KCNJ10, KCNJ15, KCNJ16, KCNJ2, KCNJ9, KCNK10, KCNK12, KCNK18, KCNK9, KCNN4, KCNQ1, KCNQ3, KCNQ5, KCNV1, KIAA0319, KIAA1210, KIAA1549, KIAA1549L, KIAA1755, KIAA2012, KIF12, KIF14, KIF18B, KIF19, KIF24, KIF5C, KIF6, KIFC1, KIRREL2, KIRREL3, KLHDC9, KLHL1, KLHL10, KLHL35, KLHL41, KLK11, KLK4, KLK6, KLK7, KLK9, KLRG2, KRT18, KRT28, KRT3, KRT35, KRT38, KRT77, KRT82, KRTAP5-4, KY, LAMA1, LAMC2, LANCL3, LAPTM4A, LAT2, LBX2, LCT, LDLRAD1, LENG8, LGALS2, LHFPL3, LHFPL4, LHFPL5, LHX3, LIAS, LINGO3, LIPE, LIPH, LMNTD1, LMOD1, LMTK3, LMX1A, LPO, LRFN1, LRGUK, LRP2, LRP2BP, LRP8, LRR1, LRRC25, LRRC3C, LRRC55, LRRC73, LRRC74A, LRRN1, LRRTM4, LSMEM2, LSP1, LST1, LTB4R, LTC4S, LYPD3, LYPD5, LYPD8, M1AP, MAGEL2, MAGI2, MAMLD1, MAP2, MAP2K7, MAP3K9, MAP4K1, MAP6, MAP7, MAPK13, MAPK4, MARCO, MARCOL, MASP2, MAST1, MAT1A, MATCAP1, MATK, MATN3, MCCD1, MCEMP1, MCF2L2, MCHR1, MCTP2, MDGA1, MDH1B, MDK, ME3, MED12L, MED29, MEGF10, MEGF11, MEI1, MEIOC, MELTF, MEST, METAP2, METTL13, MEX3D, MFAP3L, MFSD2B, MFSD6L, MGAT3, MGAT5B, MGRN1, MIF, MIOX, MISP, MISP3, MKI67, MKNK2, MLC1, MLNR, MMP14, MMP17, MMP24, MNMIP1, MOB2, MORN3, MOV10L1, MPG, MPO, MPP1, MPP2, MPP3, MPPED2, MRGPRF, MRNIP, MROH9, MRPL23, MRPL27, MRPL36, MRPL41, MRPL55, MS4A10, MS4A7, MSH5, MT3, MTMR7, MTNR1B, MTTP, MUC4, MXD3, MYBPC1, MYC, MYH1, MYL3, MYL4, MYL9, MYLK2, MYO15A, MYO15B, MYO16, MYO1G, MYO5C, MYO7A, MYO7B, MYRFL, MYT1L, MZB1, MZT2B, NAA10, NACAD, NAGS, NALF2, NANOS3, NAT16, NAT8, NAT9, NBDY, NCAM1, NCAN, NCF1, NCF4, NCKAP5, NCR1, NCS1, NECAB2, NECTIN4, NEFM, NEIL1, NELL2, NEURL1, NFKBIA, NFKBID, NGB, NGFR, NHERF1, NHERF4, NIBAN3, NICN1, NIM1K, NKX2-6, NLE1, NLGN3, NLGN4X, NLRP1, NLRP12, NLRP13, NLRP2, NLRP6, NMB, NME3, NOL3, NOS1, NOS2, NOX4, NPAS1, NPDC1, NPFF, NPHP4, NPHS1, NPM3, NPTX1, NPW, NR1I2, NR1I3, NR2E3, NR5A1, NR6A1, NRARP, NRBF2, NRCAM, NRG1, NRG2, NRGN, NRIP2, NRSN2, NRXN2, NT5C, NT5DC4, NT5M, NTM, NTN1, NTNG2, NTRK3, NUDT14, NUGGC, NWD2, NXNL2, NXPH3, NXT1, NYAP2, OBSCN, OC90, OCSTAMP, ODAD2, OGDHL, OGT, OIT3, ONECUT2, OOEP, OPCML, OPTC, ORAI2, OSCAR, OTOF, OTOG, OTUD7A, OTX2, OXER1, OXT, P2RX1, P2RY4, P3H3, P4HA3, PABPC1L, PAGR1, PAIP2, PAK5, PAK6, PANK1, PAPLN, PAPPA, PAQR5, PARP10, PASD1, PAX2, PAX3, PAX4, PAX6, PAX8, PAX9, PCBP3, PCDH10, PCDH15, PCDH17, PCDH8, PCDHAC1, PCLO, PCNX2, PCNX3, PCP4L1, PCSK1, PCSK1N, PDE11A, PDE1C, PDHA1, PDIA5, PDLIM2, PDZD7, PEAK3, PELP1, PEMT, PEX5L, PFKFB3, PFN4, PGAM2, PGBD5, PGLS, PGLYRP2, PGM3, PHEX, PHLDB3, PHYHIP, PIANP, PIGR, PIK3R6, PILRA, PILRB, PIM3, PIP4P1, PIPOX, PITPNM3, PITX1, PITX3, PIWIL2, PKD1L2, PKD2L1, PKHD1, PLA2G4D, PLA2G4E, PLA2G4F, PLAC9, PLCH1, PLCXD3, PLEK2, PLEKHA4, PLEKHG6, PLEKHG7, PLEKHH1, PLEKHO1, PLIN1, PLIN4, PLIN5, PLPP2, PLPPR2, PLS1, PLXNB1, PLXNB3, PMEL, PMFBP1, PNLDC1, PNMA2, PNMA8A, PNMA8B, PNOC, POLD1, POLE, POLN, POLR1A, POLR2L, POP1, POPDC2, POU2AF1, POU2AF3, POU2F2, POU3F4, POU5F1, PPCDC, PPFIA3, PPFIA4, PPFIBP2, PPM1E, PPP1R14A, PPP1R7, PRDM16, PRKCB, PRKCG, PRKG2, PRMT8, PROB1, PROC, PROCR, PROK1, PROKR1, PROM1, PROX2, PRPH, PRR16, PRR29, PRR30, PRR7, PRRT1, PRRT3, PRRX2, PRSS12, PRSS36, PRSS50, PSD2, PSD4, PSMG3, PSTPIP1, PTGER1, PTGER2, PTH1R, PTH2R, PTPN18, PTPN5, PTPRCAP, PTPRN, PTPRU, PTX4, QRICH2, RAB15, RAB17, RAB21, RAB33A, RAB6B, RAB7B, RABAC1, RAMP1, RAMP2, RAP1GAP, RAPGEFL1, RAPSN, RASGEF1A, RASGEF1C, RASGRF1, RASSF5, RBFOX1, RBM20, RBMXL2, RBP1, RBPJL, RCE1, RCOR2, RD3, RDM1, RELL2, RELT, RENBP, RFX4, RFX8, RGS10, RGS20, RGS6, RGS8, RGS9, RGSL1, RHBDL3, RHCG, RHEX, RHO, RHOBTB2, RHOD, RHOV, RHPN1, RHPN2, RIIAD1, RIMBP2, RIMKLA, RIMS2, RIPOR3, RIPPLY2, RMI2, RNF112, RNF17, RNF183, RNF222, RNF225, RNF43, ROBO3, ROPN1L, RPH3A, RPL22L1, RPL30, RPL32, RPL35A, RPL36AL, RPL7A, RPL9, RPP25, RPP40, RPRM, RPS20, RPS21, RPS23, RPS28, RPS3, RPS3A, RPS5, RRP7A, RSPH1, RSPH10B, RTKN, RTL1, RTN1, RUMY1, RUNDC3A, RXFP3, RXFP4, RYR2, RYR3, S100A13, S100A14, S100A2, S100A5, S100B, SACK1A, SACK1C, SACK1F, SAG, SALL2, SALL3, SAMD5, SAXO2, SAXO4, SCAMP5, SCN11A, SCN2A, SCN4B, SCN8A, SCNN1B, SCRN2, SCRT2, SCUBE1, SCUBE3, SDCCAG8, SDK2, SEC14L2, SEC14L5, SELENOM, SELENOV, SEMA4A, SEMA4B, SEMA4C, SEMA4D, SERGEF, SERP2, SERPINA1, SERPINB12, SERTAD1, SEZ6L2, SF3B5, SFTPB, SFXN2, SGO1, SH2B2, SH2D2A, SH2D3A, SH2D4A, SH2D5, SH2D6, SH2D7, SH3BP5, SH3RF2, SH3RF3, SHANK1, SHC2, SHD, SHF, SHISA7, SHISA9, SHISAL2A, SHMT1, SHROOM2, SHROOM3, SIDT1, SIGIRR, SIGLEC11, SIK2, SIRPB2, SIX3, SKAP2, SLAIN1, SLC10A4, SLC12A3, SLC12A5, SLC12A8, SLC13A3, SLC13A4, SLC13A5, SLC14A1, SLC15A1, SLC15A3, SLC16A11, SLC17A7, SLC18A1, SLC18A2, SLC1A2, SLC1A7, SLC22A1, SLC22A13, SLC22A7, SLC23A3, SLC24A2, SLC25A11, SLC25A20, SLC26A9, SLC28A1, SLC2A5, SLC30A10, SLC30A2, SLC31A2, SLC37A2, SLC38A8, SLC39A2, SLC44A4, SLC46A2, SLC47A2, SLC4A8, SLC4A9, SLC52A3, SLC5A10, SLC5A2, SLC5A7, SLC6A11, SLC6A12, SLC6A5, SLC6A7, SLC7A10, SLC7A6, SLC7A8, SLC8A2, SLC9A2, SLC9A7, SLIT1, SLITRK5, SLX9, SMARCB1, SMIM11, SMIM32, SMIM5, SMPD2, SNN, SNX22, SNX32, SOAT2, SOBP, SOHLH1, SORCS1, SOWAHB, SOX11, SOX3, SOX30, SP7, SP8, SPATA21, SPATA2L, SPATA46, SPATC1L, SPHK1, SPMIP11, SPNS3, SPON2, SPSB4, SPTBN5, SPTSSB, SQSTM1, SRGAP3, SRMS, SRRM2, SRRM4, SRSF2, SS18L1, ST14, ST6GALNAC1, ST8SIA5, ST8SIA6, STAB1, STAB2, STAC2, STAC3, STAG3, STARD10, STKLD1, STMN3, STRA6, STRC, STRIP2, STX1B, STXBP5L, STYK1, SULT1C2, SULT2B1, SUMO1, SUSD2, SUSD4, SUSD5, SV2A, SV2B, SV2C, SYNDIG1L, SYNE4, SYNGAP1, SYNJ2, SYT11, SYT12, SYT7, TACR1, TACR2, TACR3, TAF11, TAGLN, TAL2, TANC2, TANGO2, TBX4, TBX6, TBXAS1, TCAF2, TCAP, TCEAL3, TCL1A, TDO2, TDRD10, TEKT3, TEKT5, TEN1, TENM2, TESC, TEX35, TFAP2A, TFAP2B, TFAP2C, TFAP2E, TG, TGM1, TGM3, TGM5, TGM7, THAP7, THBS1, TIGD6, TIGIT, TIMP1, TIPE2, TIRAP, TKTL2, TLDC2, TLE6, TM4SF5, TMC2, TMC3, TMC7, TMEM106A, TMEM108, TMEM114, TMEM121, TMEM126B, TMEM132B, TMEM139, TMEM144, TMEM145, TMEM150B, TMEM178B, TMEM221, TMEM229A, TMEM235, TMEM238, TMEM240, TMEM266, TMEM40, TMEM45B, TMEM81, TMEM92, TMPRSS13, TMPRSS2, TNC, TNK1, TNN, TNNI2, TNNT3, TNS4, TOGARAM2, TOMM20L, TOMT, TPD52L1, TPO, TPRN, TRDN, TREH, TREML1, TREX1, TRHDE, TRHR, TRIM15, TRIM31, TRIM37, TRIM46, TRIM69, TRIM9, TRMO, TRMT44, TRNP1, TRPC3, TRPC5, TRPC7, TRPM2, TRPM3, TRPM4, TRPM6, TRPM8, TRPV1, TRPV2, TRPV3, TRPV6, TSGA10IP, TSHR, TSNAXIP1, TSPAN11, TSPAN33, TSPEAR, TSSC4, TTC12, TTC22, TTC23L, TTC24, TTC39A, TTC6, TTK, TTLL11, TTYH1, TUBA4A, TUBAL3, TUBB4A, TVP23A, TWIST1, UAP1, UBA7, UBAP1L, UBASH3A, UBE2QL1, UBXN11, UCP1, UGT3A2, UMODL1, UNC13A, UNC13C, UNC13D, UNC5C, UNC5D, UPK1A, UPK2, USHBP1, USP27X, USP35, USP43, VAMP8, VAV1, VAX2, VIL1, VILL, VMO1, VOPP1, VRK2, VRTN, VSIG1, VSIG10L2, VSX1, VWA2, VWA3A, VWA3B, VWA5B1, VWA5B2, VWCE, VXN, WAS, WDFY4, WDR31, WDR38, WDR4, WDR46, WDR54, WDR62, WDR88, WDR91, WFDC1, WFDC2, WFIKKN2, WHRN, WIF1, WNK2, WNK3, WNK4, WNT5B, WSCD1, WWC1, XAB2, XIRP1, XIRP2, XK, XKR4, XKR5, XKRX, YBX1, ZACN, ZAN, ZBED1, ZBED2, ZBP1, ZBTB3, ZCCHC12, ZCCHC13, ZDHHC13, ZDHHC16, ZDHHC19, ZDHHC22, ZFHX3, ZFP36, ZFR2, ZNF185, ZNF296, ZNF300, ZNF385D, ZNF444, ZNF470, ZNF514, ZNF524, ZNF536, ZNF580, ZNF584, ZNF593, ZNF622, ZNF662, ZNF674, ZNF710, ZNF750, ZNF827, ZNF831, ZNHIT2, ZNRD2, ZNRF4, ZP2, ZP3, ZSWIM5, ZXDC
Column: 42003_2023_4523_MOESM3_ESM.xlsx-D10-Unnamed_93
Caption: Across all 250 adipose tissue samples, a total of **1**  Supplementary Data 1-45

Genes (55): ADARB1, ANGPT4, APOD, BARX1, BCR, CKM, CLSTN2, CRIP1, CXCL14, CYB561, DDAH2, DKK2, DLGAP3, DPM3, EYA2, FGF7, FXYD7, GPRC5C, HDAC11, HMCN1, IFT27, INKA1, KERA, LEP, MAB21L1, MAP1A, MB, MELTF, MLIP, MUSTN1, MYH1, MYL1, MYL2, NOL3, NPAS1, NRN1, OBSCN, P2RX6, PITX2, PPL, PYM1, S100A14, S100A4, SEL1L3, SFRP5, SHOX2, SLC4A11, SOWAHA, SP5, TBX15, TENM2, TIMP2, TNNC1, TNNC2, VOPP1
Column: 42003_2023_4523_MOESM3_ESM.xlsx-D10-Unnamed_96
Caption: Across all 250 adipose tissue samples, a total of **1**  Supplementary Data 1-45

Genes (61): ABHD11, ACSS3, ADRB3, AHNAK2, AIG1, BCL2A1, BCL6, BMP5, CAMK1, CAMKK1, CD320, CERS4, CFD, CLCF1, COL1A1, COL1A2, COL3A1, CPXM2, DLK1, DNAJC12, FABP5, FBLN7, FLNC, GABRB3, GAL, GATA3, GOT1L1, GPR132, GSC, IGFBP2, KLHL21, LPL, LTF, MESP1, MPZ, NGF, NLGN4X, NNAT, PHEX, PPL, PYCR1, RBPMS2, RHOH, RPSA, SHROOM3, SIT1, SKAP2, SLC2A1, SLITRK6, TCF21, TF, TM4SF18, TMEM120A, TMEM132C, TMOD4, TTC36, TWIST1, TXLNB, UCP2, WFDC1, WT1
Column: 42003_2023_4523_MOESM3_ESM.xlsx-D10-Unnamed_102
Caption: Across all 250 adipose tissue samples, a total of **1**  Supplementary Data 1-45

Genes (440): A4GALT, ABCA2, ABCA7, ACKR3, ACKR4, ACSL5, ADAMTS3, ADAMTS5, ADAMTSL2, ADGRG5, ADGRL1, AGMO, AGRN, AGTR1, AK5, ALDH1A2, ALDOC, AMPD3, ANGPT4, ANGPTL5, ANGPTL7, ANKRD55, ANO4, ANXA9, ARHGEF5, ARNT2, ASIC1, B3GNT3, BAIAP3, BAMBI, BARX1, BASP1, BHLHA15, BMP5, BNC1, C1QL1, C2, CA11, CA13, CA14, CADM2, CAMK2B, CAMSAP3, CAPN6, CARMIL2, CASTOR2, CATSPER4, CBLN3, CCDC3, CCDC88B, CCL21, CD109, CD300LB, CD3D, CD3E, CD3G, CD4, CD55, CD6, CD79A, CD8B, CDH11, CDH18, CDH24, CELSR3, CES2, CFB, CFI, CGN, CGNL1, CHD5, CHRD, CILP, CLDN15, CNKSR2, CNN2, CNTN1, COL12A1, COL13A1, COL26A1, COL4A6, COL8A1, CORO1A, CPVL, CRACDL, CRB1, CRB3, CRIP1, CRLF1, CRLS1, CSRP2, CST3, CTNNAL1, CTSW, CXCL13, CXCL14, CXCL6, CXCR6, CYFIP2, DACH1, DENND1A, DENND1C, DGKI, DLEC1, DLG3, DLX4, DPEP2, DPEP3, DPP4, DSP, EBF2, EFHD1, ELMO3, ELMOD1, EN1, EN2, ENPEP, EPOR, ESYT3, ETV4, EVPL, EYA1, EZR, F3, FADS2, FAM107B, FAM221B, FCHO1, FGF11, FGF9, FGL1, FKBP11, FMO2, FMOD, FOLR3, FOXP2, FOXS1, FRZB, FUT7, FZD2, GABBR2, GABRB3, GAL3ST1, GAS1, GATA5, GATA6, GDF10, GDPD2, GFRA4, GIMAP1, GIMAP6, GJB3, GJB5, GKN1, GLIS2, GLP1R, GNAZ, GNB3, GPM6A, GPR171, GPR68, GPRC5C, GRB7, GRIK5, GSDMC, HAL, HAVCR1, HEATR9, HECW1, HECW2, HEPACAM, HFM1, HHIP, HIPK3, HNF4A, HOXA10, HOXA11, HOXA9, HOXC10, HOXC11, HOXC8, HOXC9, HOXD3, HOXD8, HRH1, HS3ST3A1, HS3ST4, HSPA2, HTR1B, HTR1D, ICAM3, ID4, IGF2BP2, IGFBP2, IKBKE, IL11, IL1A, IL24, IL4I1, ILDR2, INPP5J, INSIG2, IQANK1, IRX1, IRX2, IRX3, IRX5, ISL1, ITGA7, ITGB7, ITIH4, ITPR3, JAK3, JPH4, KBTBD11, KBTBD6, KBTBD8, KCNK5, KCNMA1, KCP, KIF12, KIF19, KLF5, KLHL4, KLK10, KRT18, KRT19, KRT8, KRT9, LAMA2, LBH, LHX8, LIMD2, LIN7A, LMO3, LPAR4, LRP1B, LRRN4, LSR, LY6E, MAB21L1, MAP3K21, MAP4K1, MAPK13, MASP1, MATK, MCOLN2, MCTP2, MEDAG, MEIS1, MEIS2, MGP, MITF, MMP27, MMRN1, MPP7, MPZ, MRGPRF, MS4A1, MSLN, MYO1D, MYO1G, MYRF, MZB1, NACAD, NAPSA, NCF1, NCR3, NDNF, NECAB2, NETO1, NFE2, NFE2L3, NINL, NKX3-2, NPAS1, NRIP3, NTF4, NXPH4, OLFM2, OLR1, OSR1, PABPC1L, PCDH18, PCNX2, PDGFD, PDLIM3, PDPN, PELI3, PGLYRP1, PHACTR1, PHYHIP, PKHD1L1, PKP1, PLAC8, PLP1, PLPP3, POLA2, POPDC3, POU2AF1, PPFIA3, PPFIA4, PPM1L, PRF1, PRKAG3, PRPH, PRR15, PRR15L, PRR5, PRRX1, PSTPIP2, PTGFR, PTGIR, PTGS1, PTK7, PTPN18, PTPN7, PTPRQ, RAB15, RAB36, RAD54B, RAP1GAP, RAPGEFL1, RASAL3, RASSF10, REEP1, RELN, RETN, RHEX, RHOD, RHPN2, RNF112, ROBO3, ROM1, RORC, RSPO1, RTN4RL1, RTN4RL2, S1PR4, S1PR5, SALL4, SAP25, SCIN, SCN3A, SCN3B, SDC1, SDR42E1, SDS, SEC14L2, SEPTIN1, SERPINB10, SERPINF2, SFRP4, SH3RF2, SHF, SHOX2, SHROOM3, SKAP1, SLAMF1, SLAMF7, SLC12A8, SLC1A1, SLC30A3, SLC39A8, SLC45A4, SLC47A1, SLC4A3, SLC52A3, SLC9B2, SLIT2, SMIM5, SNAP25, SNTG2, SPEG, SPNS3, SPRN, SRRM3, SSX2IP, STMN2, STRA6, STUM, SUSD3, SUSD4, SYNPR, SYT8, SYTL1, TARS3, TBC1D10C, TBX1, TBX15, TBX18, TCAF2, TEDC1, TESC, TEX52, TFPI2, TGM1, TGM2, THBS4, THPO, THSD4, TIMP1, TLE1, TMEM132E, TMEM139, TMEM150C, TMEM151A, TMEM176A, TMEM176B, TMEM238, TMEM255A, TMEM59L, TMEM61, TMOD2, TNFAIP6, TNFRSF19, TNK1, TNNC1, TPPP, TRIM31, TSPAN5, TTC22, UNC119, UNC5C, UPK3B, USH1C, VEPH1, VIPR2, VIT, VSNL1, VWA5B2, WFIKKN2, WNT2, WNT2B, WNT9A, WWC1, YPEL4, ZBTB7C, ZFPM1, ZNF804A
Column: 42003_2023_4523_MOESM3_ESM.xlsx-D10-Unnamed_105
Caption: Across all 250 adipose tissue samples, a total of **1**  Supplementary Data 1-45

Genes (63): ACACA, ACAD8, ADAM18, ADCY5, AK4, ANKRD29, ANXA9, ARHGEF5, BDH1, BNC1, C4BPA, CA12, CACNG1, CCDC3, CDH1, CDH11, CGN, CLDN15, CRACDL, CRYM, ELOVL3, ELOVL6, EXOC1L, EYA1, FASN, GAL3ST2, GATA5, GJB5, GLP1R, HOXB2, HOXB3, HOXB5, HOXB6, HOXC4, HRH3, IGFBP3, IRX1, IRX2, KCNG1, KRT19, KRT7, LAMP5, LRRN4, MYBPC1, NKX3-2, PAPLN, PDPN, PHEX, PHYHIP, PITX1, PKP1, PRR15L, RSPO1, SCEL, SCN4B, SEMA3F, SERINC2, SLC1A1, SP5, STC2, TMEM154, UPK1B, UPK3B
Column: 42003_2023_4523_MOESM3_ESM.xlsx-D10-Unnamed_108
Caption: Across all 250 adipose tissue samples, a total of **1**  Supplementary Data 1-45

Genes (104): ACSS1, ACVR1C, AGMAT, ALDH1A3, ALX3, ANGPT4, ANK3, APOD, ARID3C, ARSI, ATP7A, AURKB, BMPR2, C1QTNF7, CACNB4, CALR3, CCN3, CCN5, CCND2, CGREF1, CLCF1, CLMN, CNTN1, COL16A1, CROCC2, CXCL14, CXCL6, DGKH, DIAPH2, DKK2, DPY19L3, DTWD2, DUOXA2, EGR3, EMX2, ERC1, FGF7, FOXD1, GALNT15, GALNT5, GHRH, GPC3, GRIK3, HOXC8, IGF1, IGFBP3, INO80D, ITGA1, JCHAIN, KAZALD1, KCNH1, KERA, KRT24, LHX8, LPP, MACF1, MAS1, MDM4, MLIP, MOGAT1, MUSTN1, MYL4, NALCN, NBEAL1, NRG2, NRN1, NTRK3, OCA2, OGDH, OMD, OTOGL, PANK3, PAX1, PCP4L1, PITX2, PLCL1, PNPLA3, POU6F2, PPARGC1B, PRR16, RAPH1, RETREG1, RFX2, RGS22, RIPOR2, SCG5, SERTM1, SHISA3, SHOX2, SLC2A13, SLC4A11, SLIT3, STC2, SVIP, TBX15, TENM2, TENM4, THRB, TMTC2, TNNC1, TRPC6, USF3, VOPP1, ZBTB20
Column: 42003_2023_4523_MOESM3_ESM.xlsx-D10-Unnamed_111
Caption: Across all 250 adipose tissue samples, a total of **1**  Supplementary Data 1-45

Genes (27): ADAMTSL4, C4BPA, COL1A1, COL1A2, EVPL, EYA4, GATA5, GJB4, HOXA11, HOXA7, HOXC10, HOXC11, KERA, KRT19, LAMP5, NREP, PARD6B, PAX1, PHF24, PITX2, PLA2G5, POSTN, SHROOM3, TCF21, TCF23, UPK3B, WT1
Column: 42003_2023_4523_MOESM3_ESM.xlsx-D10-Unnamed_114
Caption: Across all 250 adipose tissue samples, a total of **1**  Supplementary Data 1-45

Genes (414): ACSS3, ACTN2, ADA2, ADAM18, ADAM19, ADAMDEC1, ADAMTS16, ADAMTS3, ADAMTSL2, ADCY7, ADGRB1, ADRB1, ADRB3, AGAP2, AGMAT, AGRN, ALDH1A3, ALOX15, ALPK2, ANGPTL7, ANK3, ANO5, ANPEP, APOF, ARHGAP25, ARHGAP28, ARHGAP4, ARHGAP45, ARRB2, ASIC2, ASPRV1, ATP1B1, ATP8A1, B4GALNT1, BAIAP3, BASP1, BCL2A1, BCL2L14, BGN, BIN2, BMP5, BMPER, C1QTNF6, C2CD4B, C4BPA, CA9, CACNA2D2, CALB2, CALHM3, CAPN5, CAPN6, CCDC3, CCDC88B, CCN4, CCR5, CCR8, CD2, CD22, CD244, CD300LF, CD3E, CD3G, CD55, CD6, CD7, CD8A, CD8B, CDCA7, CDH19, CDH6, CELA3B, CFAP100, CFAP206, CFAP45, CFB, CFI, CFP, CGN, CGNL1, CHODL, CHST8, CLEC9A, CLGN, CMAS, CNN2, CNTN2, CNTN4, COL13A1, COL17A1, COL6A6, COL8A1, CPAMD8, CPE, CPXM2, CR2, CREM, CRLF1, CRLF2, CRTAC1, CRYM, CSF3, CTHRC1, CTNNA3, CTSW, CXCR3, CXCR4, CXCR6, CYTH4, DAGLA, DENND1C, DHCR24, DIO3, DKK2, DLG2, DLK1, DOCK2, DPP4, DSC2, DSG2, EBI3, ECM1, EDIL3, EFEMP1, EGR2, EMB, ENPP5, ERBB3, ERICH2, ESM1, EVA1A, EVPL, EYA4, F11, F2R, FAM180A, FAM217A, FAM3B, FBLN5, FBXO40, FCER1G, FGF11, FMNL1, FMO2, FOLR2, FOLR3, FOS, FOSB, FOXS1, FRMD7, FRZB, FST, GALNT14, GALNT15, GALNTL5, GATA5, GATA6, GCGR, GIMAP6, GIPC2, GLI3, GLP1R, GMPR, GOT1L1, GPBAR1, GPER1, GPR132, GPR68, GREB1, GRID1, GRK3, GRTP1, HAPLN3, HAS1, HCK, HCLS1, HMCN1, HOXA11, HOXA13, HOXB2, HOXB5, HOXB6, HOXC12, HOXC13, HOXC4, HTR1B, HTRA4, ICOSLG, IDO1, IGFBP2, IGFN1, IL10, IL15RA, IL16, IL18, IL18RAP, IL2RB, IQGAP2, ISL1, ITGAD, JAK3, KCNG1, KCNMA1, KCP, KCTD8, KHDRBS3, KIAA1217, KIAA1755, KIF11, KIF12, KIF21B, KLHL1, KRT19, KRT35, LAMP5, LANCL3, LBH, LCK, LGMN, LHFPL6, LINGO1, LOXL1, LOXL3, LPAR5, LPXN, LRRC17, LRRC25, LRRC27, LRRN4, LTBP2, LTF, LUM, LURAP1L, MAP1LC3C, MAP3K9, MATN4, MCOLN2, MDK, METRN, MGAT4C, MMP23B, MPP2, MSLN, MT3, MUSTN1, MYBPC3, MYH7B, MYO1G, MYORG, MYRF, NCAM1, NCF1, NDST3, NGF, NKG7, NLRC4, NOX4, NR4A1, NRROS, OLFM2, OLR1, OTOGL, P3H2, PAK6, PCDH20, PCK1, PCNX2, PCOLCE2, PDE1B, PDE4B, PDE5A, PDE7B, PDGFC, PDK3, PHACTR3, PHF24, PLAU, PLCB1, PLCB2, PLD4, PLEKHH1, PLPPR5, PLXNC1, POSTN, PPM1J, PPP1R9A, PRKAG3, PROCR, PRRX2, PSD4, PTGDR2, PTGER4, PTGIR, PTHLH, PTK7, PTPRQ, PTPRZ1, PYY, RAB36, RAB37, RAB3B, RAB6B, RAD9B, RASAL3, RASGRP1, RASL11A, RASL11B, RBPMS2, RELT, RERG, RERGL, RGS1, RHOH, RIPOR3, RNF112, ROBO1, ROBO2, RPS6KA1, RSPO1, S1PR5, SALL2, SASH3, SCN7A, SCUBE2, SDS, SDSL, SEMA3B, SEMA4A, SEPTIN1, SERPINF2, SH2D1A, SH2D4A, SH2D4B, SH3BP1, SHC2, SHMT1, SHROOM3, SIGLEC11, SIK1, SIM1, SIT1, SKAP2, SLA, SLAMF6, SLAMF9, SLC12A8, SLC15A3, SLC35F1, SLC6A2, SLC7A8, SLC8A1, SLIT2, SLITRK6, SMPD3, SNAP25, SORBS2, SOX6, SP5, SP7, SP9, SPARCL1, SPEG, SPON1, SRRM3, SSC4D, STAC2, STC2, SUSD2, SUSD3, SYT8, TBC1D2, TBX21, TBX5, TCERG1L, TCF21, TCF23, TF, TGM2, TIMD4, TLDC2, TLR10, TMEFF2, TMEM106A, TMEM132C, TMEM150B, TMEM156, TMEM61, TMEM88, TNIK, TPPP, TRMT9B, TRPC3, TRPV4, UCP1, UPK3B, VASH2, VSIG8, WAS, WDFY4, WFDC2, WNT10A, WNT10B, WSCD2, WT1, WWC1, XCL1, XCR1, ZBP1, ZBTB7C, ZDHHC15, ZFHX4, ZIC1, ZIC4, ZNF385B, ZP3
Column: 42003_2023_4523_MOESM3_ESM.xlsx-D10-Unnamed_117
Caption: Across all 250 adipose tissue samples, a total of **1**  Supplementary Data 1-45

Paper: PMC9908986 (part 10 of 13)
